Paper: PMC7372855
Source: Rummagene, which extracts columns of genes from supplementary tables. Genes are given as human symbols even where the study used another organism, and not in the table's order.

Column: 12935_2020_Article_1405.nxml--Gene_symbol
Caption: degrees ≥ 100. The hub gene symbol, abbreviations and functions are shown in (Table **3**)  Functional roles of 11 hub genes with betweenness degrees ≥ 10ANK2SUCLG1GLDCSLC12A1PIPOXKNG1SLC9A2PCK2XPNPEP2ATP1A1PDHA1
Genes (11): ANK2, XPNPEP2, SLC12A1, SUCLG1, KNG1, PCK2, PIPOX, PDHA1, ATP1A1, GLDC, SLC9A2

Column: 12935_2020_1405_MOESM1_ESM.doc-0-Gene
Caption: with PBS. Total RNA was extracted using a Trizol® kit (Fastgene, Inc.; Catalog no. 2200**1**)  Additional file 1: Table S1. The sequences of the primers
Genes (5): SLC12A1, PDHA1, GLDC, PCK2, ATP1A1
